Paper: PMC8967925
Gene lists read by software from the paper's tables and supplementary files (Rummagene). Names were converted to human gene symbols, whatever the organism studied; row order is not kept.

Column: 42003_2022_3241_MOESM5_ESM.xlsx-Sheet2-Fig_4a
Caption: underlying the graphs and charts in the main manuscript are provided as Supplementary Data **3**  Supplementary Data 3
Genes (546): A2M ADAM9 ADAMTS1 ADAMTS4 ADAMTS5 ADAMTS9 ADAR ADGRG3 ADM ADORA2A AEN AMPD3 ANGPT2 ANGPTL4 ANKRD1 ANKRD2 ANKRD37 AOAH APOBR APOLD1 ARG2 ARID3A ARID5A ASNS ATP1A1 AVPI1 AZIN1 B2M B3GNT7 B4GALNT4 B4GALT5 BACH1 BASP1 BATF BATF2 BAX BCL10 BCL2L11 BCL3 BHLHA15 BHLHE40 BID BIRC3 BNC1 BST1 BST2 C1RL C2 C3 C5AR1 CALCA CALR CAMP CASP12 CCDC86 CCL17 CCL2 CCL20 CCL4 CCL5 CCNL1 CCR1 CCR7 CCRL2 CD14 CD274 CD300LF CD302 CD33 CD38 CD40 CD44 CD69 CD80 CDA CDH3 CDKN1A CEACAM16 CEBPB CEBPD CEBPE CFB CGAS CH25H CHAC1 CHGA CHST11 CITED1 CLCF1 CLEC4D CLEC4E CLEC5A CLIC4 CLU CMPK2 CP CPNE8 CREG2 CRISPLD2 CRYAB CSF2RB CSF3 CSF3R CSRNP1 CXADR CXCL1 CXCL10 CXCL11 CXCL13 CXCL16 CXCR1 CXCR2 CYP7B1 DAXX DDX21 DEGS1 DERL3 DHX58 DIO2 DLL4 DNAH17 DNAJB11 DNAJB9 DOC2B DOCK5 DOK3 DRAM1 DSG3 DTX3L DUOXA2 DUSP1 DUSP2 DUSP5 DUSP6 EBI3 ECEL1 EHF EIF2AK2 EIF4A1 ELF3 ELL2 EPAS1 EPGN ERAP1 EXOC3L4 FAM167B FAS FBXO32 FCER1G FCGR2B FETUB FGF23 FGFBP1 FGR FKBP5 FMNL2 FOSL1 FOSL2 FPR1 FPR2 FTH1 FYB1 GAB2 GALNT6 GBP3 GBP5 GBP6 GCA GCH1 GFPT2 GGT1 GIMAP6 GJA1 GJB2 GLIPR2 GLT1D1 GNA14 GPHB5 GPR132 GPR4 GPR84 GPRC5A GREM1 GRINA GRPEL2 GRWD1 GSAP GTPBP4 HAS1 HAS3 HCAR2 HCK HCLS1 HELZ2 HERC6 HIF1A HIVEP3 HK3 HMGA2 HOXD10 HP HRH2 HSH2D HSP90B1 HSPA5 HSPA8 HSPH1 HYOU1 ICAM1 IDO1 IDO2 IER3 IFI35 IFI44 IFIH1 IFIT3 IFITM2 IFITM3 IFNAR2 IFNG IFNGR1 IGF1R IGSF6 IKBKE IL10 IL13RA1 IL13RA2 IL15RA IL17RA IL18RAP IL19 IL1A IL1B IL1R1 IL1R2 IL1RN IL21R IL24 IL27 IL2RA IL33 IL33R IL4I1 IL6 IL7R IRF1 IRF7 IRF9 ISG15 ISG20 ITGAM ITGB3 JAK2 JUNB KIF17 KLK13 KLK6 KRT16 KRT6A LAYN LBP LCN2 LCP1 LCP2 LGALS3BP LGMN LIF LILRA6 LIPG LITAF LMCD1 LRG1 LRP8 LRRC8A LTB4R2 LTF LVRN LY6E LY75 LYN MAB21L3 MANF MAP2K1 MAP3K6 MAP4K4 MAPK6 MARCKSL1 MCL1 MCOLN2 MCTP2 MEFV MGAM MILR1 MMP19 MMP25 MMP3 MMP7 MMP8 MMP9 MOCOS MOCS1 MSN MT3 MTHFD2 MUC1 MXD1 MYBBP1A MYD88 MYF6 N4BP1 NADK NAMPT NCF1 NCF4 NEK6 NFE2 NFIL3 NFKB1 NFKB2 NFKBIA NFKBID NFKBIE NFKBIZ NLRC5 NLRP3 NMI NOP2 NPEPPS NTS NUS1 OAS2 OLFM4 ORM1 OSM OSMR OSR1 PABPC1 PADI4 PARP10 PARP12 PARP14 PARP9 PARVG PDE4B PDGFRA PDIA4 PDK4 PDPN PFKFB3 PGF PGS1 PHLDA1 PIK3AP1 PIK3R5 PILRA PIM1 PLA1A PLA2G7 PLAC8 PLAUR PLBD1 PLEK PLEKHO2 PLK2 PLOD3 PLSCR1 PMAIP1 PNP PNRC1 POLR1B POU2F2 PPBP PRAM1 PRG4 PROCR PROK2 PRSS27 PRSS53 PSMB10 PSMB8 PSMB9 PSME1 PSME2 PTGES PTGIR PTGS2 PTPN1 PTPN12 PTPRN PTX3 PVR RAB20 RAC2 RAP1GAP2 RASL10B RDH16 RELB RGS1 RGS16 RHOH RIGI RIPOR2 RND1 RNF122 RNF19B RNF213 RRAD RRAS2 RRP12 RRP15 RRS1 RSAD2 RTP4 RUNX1 S100A8 S100A9 S1PR3 SAMSN1 SAP30 SAT1 SBNO2 SCRG1 SDC4 SDF2L1 SELL SELP SELPLG SEMA3A SEMA7A SERPINE1 SERPING1 SH2D3C SH2D5 SHB SHISA5 SHMT2 SLA SLAMF1 SLC10A6 SLC11A1 SLC15A3 SLC16A3 SLC20A1 SLC25A37 SLC26A4 SLC2A1 SLC2A3 SLC2A6 SLC39A1 SLC39A10 SLC39A14 SLC39A6 SLC3A2 SLC41A2 SLC4A8 SLC7A2 SLCO2A1 SLCO4C1 SLPI SMIM3 SNAI1 SNAPC1 SNX10 SNX20 SOCS1 SOCS3 SOD2 SPI1 SPRED3 SRGN STAT1 STAT2 STAT3 STAT4 STC1 STEAP1 STEAP2 STEAP4 STING1 STX11 SULT4A1 SYCP2 SYN2 SYT2 TAF1D TAP1 TAP2 TAPBP TBL3 TEC TFPI2 TGIF1 TGM2 THBS1 THEMIS2 TIFA TIMP1 TLR2 TLR4 TMEM140 TMEM176A TMEM176B TMEM243 TMEM51 TNC TNF TNFAIP2 TNFAIP3 TNFAIP6 TNFRSF12A TNFRSF1B TNFRSF8 TNIP1 TNIP3 TRAF1 TRAFD1 TRIB1 TRIB3 TRIM21 TRIM25 TRIM63 TRMT61A TRPM2 UAP1 UBA7 UBE2F UBE2L6 UCK2 UGDH UPP1 URB1 USP18 VAV1 VCAN VGF VMP1 WARS1 WDR43 XAF1 XDH ZBP1 ZC3H12A ZC3H12C ZDHHC13 ZFP36 ZMYND15

Column: 42003_2022_3241_MOESM5_ESM.xlsx-Sheet2-Unnamed_1
Caption: underlying the graphs and charts in the main manuscript are provided as Supplementary Data **3**  Supplementary Data 3
Genes (182): ACOD1 ADAM8 ADAMTS4 ADGRG7 ALOX15 ANKRD1 APRT ARC B3GNT5 BATF2 BDKRB1 BRCA1 BST2 CALHM6 CCDC184 CCDC88B CCL17 CCL2 CCL22 CCL3 CCL4 CCL5 CCL7 CCR3 CCR7 CD177 CD274 CD300LF CD44 CD80 CDHR1 CDKN1A CELF5 CEMIP CH25H CHGA CKAP2 CLEC4D CLEC4E CLEC7A CPNE7 CRTAC1 CSF3R CTSS CXCL1 CXCL10 CXCL5 CXCL9 CXCR2 CYP1A1 DDIAS DEFB114 DHRS9 DISP2 DUSP5 DYRK3 EME1 ETV4 F10 F7 FASLG FCER1A FCRLB FGF23 FOSL1 FPR1 FPR2 GALNT6 GBP2 GBP3 GBP4 GBP5 GBP6 GLIPR1 GPR132 GPR171 GPR176 GPR35 GPR55 GPR65 GPRC5A GSDMC GTSE1 GZMB HDC HMGA2 HSH2D IDO2 IER5 IFITM3 IGSF9B IL12B IL12RB1 IL18BP IL18RAP IL1B IL21R IL27 IL2RG IL33 IL36A INSL6 INSRR IRGM ISG15 ITGAL JAML KCTD4 KIFC1 KRT6B LCE1D LCE1E LCE1F LCE6A LILRA6 MATN1 MCEMP1 MEFV MGARP MLKL MMP12 MMP13 MMP25 MS4A4A MTHFD1L MXD3 NEXMIF NR1I4 NRG1 OAS3 OSM P4HA3 PADI4 PGLYRP1 PLIN2 PLK2 PLOD2 PMAIP1 PRG4 PSRC1 RGS1 RIPK3 ROBO3 RPRM S100A8 S100A9 S1PR3 SAMSN1 SELL SH2D5 SLAMF6 SLAMF8 SLC2A6 SLC37A2 SLC7A11 SLN SLPI SLURP2 SOX15 SPIB SPRR1B SPRR2D STAT1 STX11 TARM1 TCF24 THBS1 TIMP1 TMC8 TNC TNFRSF10B TNFRSF9 TNFSF4 TNFSF9 TRAF1 TREM1 TREML2 TRPM2 UPP1 VCAM1 ZBP1 ZMYND15

Column: 42003_2022_3241_MOESM5_ESM.xlsx-Sheet2-Unnamed_2
Caption: underlying the graphs and charts in the main manuscript are provided as Supplementary Data **3**  Supplementary Data 3
Genes (33): ADAMTS15 AEN ANGPTL4 BPIFB4 CA12 CD244 CLEC5A CPT1A DDB2 FAM167A FCGR3A FETUB FGL1 HP IL33 IL6 KIFC1 MDM2 MILR1 MST1 NAALADL1 PGGHG PPBP PRG4 PROKR2 SELL SESN2 SGK1 SHISA8 SPDL1 TEKT2 TIMP1 VILL

Column: 42003_2022_3241_MOESM3_ESM.xlsx-Sheet1-Supplementary_Data_1_Changes_in_expression_of_cell-to-cell_communication_genes_after_each_stimulation
Caption: the upregulations were particularly large in the 3MC- and UV-treated mouse groups (Supplementary Fig. **1**)  Supplementary Data 1
Genes (467): A2M AANAT ACE ADAM10 ADAM12 ADAM15 ADAM17 ADAM2 ADAM23 ADAM9 ADIPOQ ADM ADM2 AGRN AGT AHSG ALB ALOX5AP AMH ANGPT1 ANGPT2 ANGPTL1 ANGPTL2 ANGPTL4 ANXA1 APLN APOB APOD APOE APP AREG ARF1 ARTN AVP AZGP1 B2M BDNF BGN BMP15 BMP2 BMP3 BMP4 BMP5 BMP6 BMP7 BMP8B BST1 BTC BTLA C1QA C1QB C1QTNF1 C3 C4A C4B CALCA CALCB CALM1 CALM2 CALM3 CALR CAMP CCK CCL1 CCL11 CCL17 CCL2 CCL20 CCL22 CCL24 CCL25 CCL26 CCL28 CCL4 CCL5 CCL8 CD14 CD34 CD40LG CD55 CD5L CDH1 CFH CGN CHAD CLCF1 CLEC11A CNTF CNTN2 CNTN4 COL11A1 COL14A1 COL18A1 COL1A1 COL1A2 COL2A1 COL3A1 COL4A1 COL4A2 COL4A3 COL4A4 COL4A5 COL4A6 COL5A1 COL5A2 COL5A3 COL6A1 COL6A2 COL6A3 COL7A1 COL8A1 COL9A1 COL9A2 COL9A3 COLQ CORT CP CRP CSF1 CSF2 CSF3 CTF1 CTHRC1 CUBN CX3CL1 CXCL1 CXCL10 CXCL11 CXCL12 CXCL13 CXCL16 DCN DEFB1 DHH DKK1 DKK2 DLK1 DLK2 DLL1 DLL3 DLL4 DSCAM DUSP18 EBI3 ECM1 EDA EDIL3 EDN1 EDN2 EDN3 EFEMP1 EFEMP2 EFNA1 EFNA2 EFNA3 EFNA4 EFNA5 EFNB1 EFNB2 EFNB3 EGF EGFL8 EPGN EREG F10 F12 F13A1 F2 F7 F8 FARP2 FAT4 FBLN1 FBLN2 FBN1 FGB FGF1 FGF13 FGF14 FGF16 FGF18 FGF5 FGF6 FGG FGL1 FN1 FST GAD1 GAL GAS6 GAST GCG GDF5 GDF6 GDNF GNAI2 GNAS GNB3 GNRH1 GPHA2 GREM1 GRP GSTP1 GUCA2A HAS2 HDC HEBP1 HGF HMGB1 HP HRAS HRG HSP90AA1 HSP90B1 HSPA1A HSPG2 ICAM1 ICAM2 ICAM4 ICAM5 IFNG IGF1 IGFBP4 IHH IL10 IL11 IL12A IL12B IL13 IL15 IL16 IL17A IL17B IL17F IL18 IL19 IL1A IL1B IL1RN IL2 IL20 IL23A IL24 IL25 IL27 IL34 IL4 IL5 IL6 IL7 INHA INHBA INHBB ITGB3BP ITIH2 JAG1 JAG2 KNG1 L1CAM LAMA1 LAMA2 LAMA3 LAMA5 LAMB1 LAMB2 LAMB3 LAMC1 LAMC2 LCN2 LEFTY2 LEP LHB LIF LIN7C LIPC LIPH LPL LRP1B LRPAP1 LTA LTB LTBP1 LTBP3 LTF LY86 LYPD3 MATN1 MDK MFAP2 MFAP5 MFGE8 MFNG MIA MMP12 MMP2 MMP7 MMP9 MST1 MSTN MYOC NAMPT NCAM1 NCAN NDP NGF NID1 NID2 NLGN1 NLGN2 NLGN3 NMB NMU NPB NPFF NPNT NPPB NPPC NPY NRG1 NRG2 NRG4 NRTN NTF3 NTN1 NTN3 NTN4 NTNG1 NTNG2 NTS NUCB2 NXPH1 NXPH3 OBP2A OLFM2 OMG ORM1 OSM OSTN P4HB PCSK9 PDAP1 PDGFA PDGFB PDGFC PDGFD PENK PGF PIGF PKM PLAT PLAU PLG PLTP PODXL PODXL2 POMC PON2 PPBP PROC PROK1 PROK2 PROS1 PRSS23 PSAP PSEN1 PSPN PTDSS1 PTGS2 PTHLH PTMA PTN PYY QDPR QRFP RARRES2 RBP4 RELN RGMA RGMB RIMS2 RLN3 RPH3A RPS19 RSPO1 RSPO2 RSPO3 RSPO4 RTN4 S100A8 S100A9 SEMA3A SEMA3B SEMA3C SEMA3D SEMA3E SEMA3F SEMA3G SEMA4A SEMA4B SEMA4C SEMA4D SEMA4F SEMA4G SEMA5A SEMA6A SEMA6D SEMA7A SERPINC1 SERPINE1 SERPINE2 SERPING1 SFRP1 SHANK1 SLIT1 SLIT2 SLIT3 SLPI SORBS1 SOST SPINT1 SPP1 SYTL3 TAC4 TCN2 TCTN1 TFPI TG TGFA TGFB1 TGFB2 TGFB3 TGM2 THBS1 THBS2 TIMP1 TIMP2 TIMP3 TNC TNF TNFSF13 TNFSF13B TNFSF14 TNFSF15 TNFSF18 TPH1 TSLP UBA52 UCN2 VASP VCAM1 VCAN VIM VIP VTN VWF WNT1 WNT11 WNT16 WNT2 WNT3 WNT3A WNT4 WNT5A WNT7A WNT7B YARS1 ZP3
